Gene lists read by software from the paper's tables and supplementary files (Rummagene). Names were converted to human gene symbols, whatever the organism studied; row order is not kept.

Genes (11): POLG L1CAM TYMP MYL9 RAD21 MYLK MYH11 LMOD1 ACTG2 SGO1 FLNA
Column: fped-10-837462.nxml--Gene
Caption: advancement of genetic sequencing, multiple genetic mutations have been identified and associated with PIPO (**Table 1**)  Monogenic mutations associated with Pediatric Intestinal Pseudo-ObstructionSox 10POLG1FLNAL1CAMACTG2MYH11MYLKLMOD1MYL9RET proto-oncogeneTYMPRAD21SGOL1

Paper: PMC9045367
